Gene lists read by software from the paper's tables and supplementary files (Rummagene). Names were converted to human gene symbols, whatever the organism studied; row order is not kept.

Genes (6): SLC45A3, SLC14A1, SLC39A14, SLC5A8, SLC20A1, SLC26A3
Column: 12894_2025_Article_1714.nxml-Table_1-Solute_carrier_proteins

Paper: PMC11837367
